Paper: PMC8690928 (part 5 of 7)
Source: Rummagene, which extracts columns of genes from supplementary tables. Genes are given as human symbols even where the study used another organism, and not in the table's order.

Column: thnov12p0459s5.xlsx-Sheet1-Unnamed_45
Caption: Supplementary dataset 3  Click here for additional data file
Genes (1998): GTF3C5, PRPF31, MOB3A, SLC43A1, SSTR2, NFIB, ADPRH, PGAM1, FFAR1, HECTD3, PPM1J, EPM2AIP1, RASEF, MRPL11, B2M, GBP1, PRKCZ, ATG4D, ITGB1BP1, CYC1, ACVR1, ITGAL, SNTB1, ARL14EPL, ALDH9A1, THOC2, PLEKHA5, ATOH8, RADIL, ATP5PF, FEN1, ZNF585B, CXXC5, RNF114, PPP1R14D, DDX42, PSMD2, DCDC2C, IL33R, AVPR1A, HIP1R, HAUS6, ZIC1, SPPL2A, PPP1R37, AMY2B, PPIH, MAPKAPK3, NISCH, CLEC5A, ARMC1, CALHM5, PARP15, C16orf89, ANK1, ORC4, MPRIP, OPA1, ANGPT1, COL6A3, AGBL5, EFCAB5, CDC42BPG, MEST, ADAM15, GSTM3, TCTN1, NELFE, RAI1, KRTAP19-5, CPT1B, ATG2B, STX6, BLTP2, TLR2, DMBT1, CCDC40, ITGA11, FOXL1, SV2B, BHMT2, LLGL2, PDCD2L, CST6, SLC19A3, GALNT11, MYO16, CXXC1, PRKD3, CDKL1, TRARG1, ANXA2, ANKRD44, WDR12, SCN3B, VSNL1, GRSF1, CUX2, KIAA1549L, DNAJC18, TRIAP1, WDR7, ZNF687, MUC5B, TPO, SLC37A1, DDX49, TBC1D14, KCTD3, F7, ARHGEF16, OPN1MW2, COMMD9, NOL11, G3BP1, ANO1, CDK19, HTR5A, GLYAT, ZNF841, CEP112, MARK3, KIAA0753, CIT, PDZK1, PHRF1, S100A9, CDKL2, CLEC4G, SKI, TMEM33, ABLIM3, PIWIL4, SUPT5H, ATG4C, PPP1R7, LACTBL1, DDX5, FCGR3A, PGM1, ZBTB12, ATM, PSD, CCDC25, CLK3, CBFB, WDR74, PYGB, SHANK2, KTN1, PUS1, RYR2, FECH, PAXIP1, PSMC6, RND3, HMCN2, RCC1L, AKT1S1, AK5, CCDC181, SF3B2, HBD, CCSAP, BPIFC, MEIS2, NR1H2, AKAP6, ERGIC3, GDF1, ARMC2, SAP30BP, SUGP2, PPP3CC, CNP, SP9, HMGCL, NUDT21, TBCK, UBL5, FAM90A1, RPTOR, GLRX5, DPYSL3, RAB35, AMER1, H4C4, MAK, ZC2HC1B, ANKRD31, CCDC57, PLCB2, CCAR2, MUC13, P4HB, MRPS11, SYPL2, B4GALNT3, RFTN1, RBM8A, SH3KBP1, UBE2Q1, SCP2D1, GOLGA3, PPOX, RTKN, RFC1, SLC25A42, GPSM2, TRPA1, SYNGAP1, SNX5, CPNE1, ELFN2, FHL1, ZFP64, LYSET, HSDL1, PKP4, PIF1, CLDN22, HIC1, TBC1D24, GATA3, DMD, ATF4, TMPRSS13, FNDC9, APOH, GATA2, EIF2AK2, MICAL3, DPCD, ZNF500, CCDC152, PLEKHB2, TBC1D31, TDG, NUP62, DDX23, CTBP1, AAGAB, ACSBG1, CLDN11, ITIH3, ECT2L, ODC1, SLC36A4, TOP2B, NR3C2, SELENOP, CEP164, PGAP2, CDC25A, RPS4X, RGS12, FAM187B, ZNF488, CDC25B, SPMIP2, DEPDC1B, NUBP1, IL17RC, REPS2, YAP1, PDE12, NRG1, TMEM214, SLAMF7, TMEM127, SLC4A10, KMT5C, UGT2A3, SLC5A10, ALMS1, DCTN4, RSRC1, CMKLR2, CATSPER1, GALNT17, ZC3HAV1, MFSD1, BCAM, EHBP1, MIB2, FAABTP, DCHS2, FICD, PTBP3, MMS19, UBE3A, PLAAT2, TM4SF18, RPL37, AKAP17A, ZRANB3, TNIP3, KCNJ11, SLC9A3, MBD5, PIM1, TNFSF12, CBLN2, IQCK, RNF2, HSPD1, ALG1, MACIR, TMEM183A, ALB, EDRF1, FHOD3, NBPF1, ANGEL1, DLX4, CLTA, ENPP6, TMC5, GPR146, SLC9A8, NECAB2, PRDM2, ZNF638, EGFL7, LRP1, PCM1, GATA6, USP43, S100A6, MCOLN1, SHISA2, TCP10L, IFT43, DHRS1, CTSE, FER1L6, DUSP28, DOCK8, TRIO, PLEKHH3, MICU2, USP30, MEIOB, SPAG11B, PRKCH, ANGPTL3, LAMA1, SGSM2, BSN, PATJ, KLC2, NOP9, ABAT, DYNC2I2, FCSK, CIMAP1D, SYNE2, CHTOP, SECTM1, EPS15, MORC3, C6orf118, PPP1R12C, PEX3, PLEKHJ1, INPP5D, NLRP1, FAM43B, IRGC, PABPC1, PDZK1IP1, RBM3, TPM1, FAHD2B, TIMM22, CFI, ELAPOR2, HIBCH, A2M, KCNE3, FLVCR2, WNT7B, PEX19, INTS6L, RAPGEF3, ADCY3, ATAD2B, KRTAP17-1, FNDC10, SLC38A2, TBC1D9, LPL, ESRP2, LUC7L, PADI1, CSTF2T, ZNF672, SLC6A11, USP54, MAP6, CREB1, LARGE2, TUBD1, COL4A5, GHSR, GSTCD, ZNF333, SMAD3, ELAC1, UHRF2, MTA2, SUCLG2, HOXC4, RXRG, BDKRB1, SAYSD1, USP9X, SHC1, ZNF438, EFCAB12, DYSF, PIEZO1, CDH22, RAB10, UCK2, HBM, KRT15, ELAPOR1, IL15RA, TMEM167B, MTA1, R3HDM2, HTR2C, PROCA1, FMNL1, ABCC9, SEC23A, TARBP1, TRA2A, ANKRD33, ADGRA2, SLC45A4, ARHGAP44, KCNF1, PSMB4, SRBD1, PARN, PSG4, MKX, SPATA16, CRKL, SLC12A1, TP53, ATG13, SYNPO2L, QSOX1, AK4, EHD1, COPE, MRPL34, ATP5F1A, GCFC2, GSN, COPS8, NAP1L2, CHM, MOSPD1, RRN3, GBX2, EVA1C, ANKRD13C, NECTIN2, F11, OR9A2, IKBKB, AKAP13, ARMC8, EHD2, RERGL, AMOTL1, ZNF514, USP2, H2AC18, CUTA, VPS13C, FAM135B, PDE4DIP, TANGO6, EXOC1, L3MBTL1, TAX1BP3, KCNIP2, ADH5, MSI2, IRF6, SLC25A40, UXS1, ZMIZ1, ZNF557, IL12RB1, CCDC102B, SIM2, SLC25A29, ACSL6, RASA4, THOC1, LIG1, CDPF1, SPDYE4, INSL4, MEGF8, BBS7, PRRC2B, RBMS1, DAPL1, RPL30, TRIM13, CLEC10A, CD300LG, RBM28, ZC3H12C, BIRC5, FKBP9, MTMR7, PGK1, ADCY2, TBCEL, LHFPL6, REV3L, SRRM4, SAR1A, DBF4, NELL1, AFG2A, EPHX3, PDE4B, COL9A3, MYCBP2, TEX264, CRYBB2, STX4, ABI3BP, FAM47E, CERS1, MAN1A2, THUMPD2, CTTNBP2NL, VN1R3, PPL, OGDH, TSTD1, TPH2, FAM162A, SLC9A7, NSUN7, DDX50, SEMA6B, RAP1GAP, SCARF1, FUT8, COMP, PKD2, PMEL, BCL2, MAP3K5, PSMD9, SUN1, ADAMTSL5, PRPSAP2, VAV2, UGT2A1, CSF3R, PET117, DCHS1, EFR3A, ABLIM1, TAF4, PAX6, NT5C2, RPH3A, FUS, PACSIN2, JPH4, MCRS1, DMXL1, ABCB11, PPP1R21, ZNF273, NUP188, IFT52, OLFM1, TRAPPC12, SLC38A3, PIK3R2, ALG14, SAMD13, GOLM1, CPB1, FARP1, DHX58, PKIB, DIMT1, EPC1, CHI3L2, DHX40, KLC4, ELP2, C2CD3, BLOC1S2, SLC25A1, PYCR1, MAP3K11, ALG6, IKBKG, ARHGDIB, LY6H, DLD, PPP2R5C, RUNX1, FOXK1, ADCY9, IRX4, NKAIN2, ARHGEF10L, CDH1, MTCL3, ZIC4, LETMD1, TBX1, CEP126, CDK5RAP1, PYHIN1, ZNF573, PPP6R1, BRAP, LAT, RAB4B, TMEM273, TARDBP, ZNF461, SNAP29, QTRT2, TAF1, IRAK1BP1, FLT4, UBE3B, HTR1B, MB, PPP1R13B, OR4N2, CLRN3, ZNF354A, DTNA, DGKZ, OLR1, INTS8, WDR25, MMP20, GAR1, IL10RA, TRIM43B, TCAIM, ADA2, LONRF1, RAPGEF2, RRAGD, SLC51A, SPDYC, MAP4, NDUFAF4, SDK2, FMO4, SLC18A2, LCP1, NSMCE1, FRAT1, FILIP1L, GAS7, PTK2B, KRTAP22-2, HS3ST3B1, PPM1L, TIAM2, WDR72, RNF157, TAMALIN, FHIT, FAM184B, SSU72L2, BFAR, SKIC2, OGFRL1, CDK18, PLG, PCP4, SOX6, ZNF251, PIANP, UBE2Q2, RBM41, RAD9B, DUSP16, CHD1, NCAPH, TADA2A, LIPA, SCG5, WTIP, PNPLA3, RANBP9, SMARCC1, ASF1B, KIF1A, AARSD1, DCAF8, KRT86, PFAS, TBL2, MAPK10, MSMO1, SYTL2, MRPL2, MEX3B, CLUH, WAS, GRB10, MYO5C, CELF4, TNRC6A, OR4X1, TEX28, MPHOSPH9, ESD, ALS2, GUSB, METTL22, VWA3A, TSC22D1, SRF, CASP8, TMPRSS2, SIPA1L3, SPANXC, ZFR, AXDND1, MAPK3, ELMO1, MRPS18C, RCN1, TMPRSS4, ARHGAP42, ARHGEF39, CSPP1, HERC5, MAS1L, SENP1, DNASE1L3, TGIF1, SLCO4A1, C10orf67, PHAF1, DBH, ACTB, ZNF541, ZSCAN29, EXOSC1, TMEM132B, SRGAP2, JAG1, STIM1, TBCD, AKT1, ARHGAP22, PVRIG, ALDH3A2, ANKLE2, D2HGDH, MAP3K4, DDX24, EML2, POLR2J3, C5, SSTR5, WRAP73, CBY1, CUL3, C4BPB, PXK, KARS1, NAB1, PRDX2, FMO1, NLRC5, CCDC148, COMMD1, WRN, ZFP3, CAMK2B, BICRA, KNOP1, GORAB, CCDC88A, CD55, PNPLA7, SLC26A3, TANC2, OBP2A, DDX11, PGPEP1L, ADAM10, RPH3AL, PLEKHM2, DECR1, ANKEF1, ZHX1, LINGO3, WAPL, CAPZA1, PHF20, POLR3E, VWA5B2, SLC9A5, DRC5, CAD, EPHA10, ITLN1, MYO7A, PLEKHN1, UPP2, RBFOX2, ADAMTS19, PDZRN3, PRR23B, CLXN, ST8SIA5, PLPP3, KCTD6, SIL1, GPR132, EXOSC7, TGFBR3L, INTU, NCKAP1, EXOC4, SLC5A11, RNF141, GAREM2, NNMT, CRIP3, IL15, KCNK4, B4GALT1, BRME1, GFM1, ART3, SMAD7, CACNA2D4, DCUN1D2, POLA2, ZNF28, VN1R2, NMNAT1, PPP3CB, DPY30, TMEM200C, LPP, UBL7, SLC35D3, TUBA8, RXFP1, AWAT1, UBR5, RALGAPB, RGS8, CAGE1, PCDH20, NGEF, PDE8B, LIMA1, FLNB, ARPP21, ABL2, IQGAP2, CARS2, MMP17, SOCS2, OR4D11, MAU2, HNRNPLL, HGS, HOXA7, KANK3, ACOT11, S100A1, IRAG1, ZNF816, EIF3I, OXA1L, LRPPRC, ECHDC3, CERS3, LARP1, GATA1, IGSF11, CHL1, POPDC3, KDM6A, MRPS24, MTRFR, EED, GRIN2C, CCZ1B, RMDN1, AGXT, CTDP1, PIEZO2, UNK, ZDBF2, GRM8, IZUMO4, TNRC6B, TGFBI, COL16A1, IKZF1, DHPS, MIDEAS, DPP4, ARHGEF19, FANCG, USF3, MAP3K13, COL20A1, EFCAB6, SRD5A1, LRBA, SIGLECL1, LEFTY2, LAMTOR1, ARHGAP45, ABCB8, TERF2IP, L3MBTL2, PRDM4, COMMD5, ENO2, ZSCAN5A, ZFP69, TBC1D17, SPAG4, CCDC30, KRT26, RAB43, S100PBP, PCMTD1, PPP3CA, FGF5, ABCF3, UCHL3, TTF2, CNKSR1, SLC66A1, SLC1A3, WDR83, FANK1, CIBAR1, DRC3, SPRED3, TBC1D7, EBNA1BP2, PPCS, ITFG1, ZNF682, TMEM108, OR5AU1, NARS2, SEMA4A, FOXP2, LILRB5, CEP95, OGT, AKR7A2, PDE7A, MYO1D, ZFYVE21, MOCS1, ZGPAT, TRAF1, S100A13, PPME1, SIDT2, E2F8, POLR3A, CERS4, LRATD2, ARMS2, IGSF10, C8orf58, ANKS1B, SRCAP, BAP1, BCLAF3, ILF3, NCAPD3, SLC25A38, CRYGN, IFNG, TCIM, ZNF836, FAM178B, BOLL, ANKLE1, LRRK1, ARMH3, PLIN1, SLC20A2, GBP2, FAM193B, SRSF11, ISM1, PKM, COL4A3, SLFN13, ASB9, OR4F5, ACP3, PIP5KL1, GRPEL2, POLD1, TPD52L1, GNPDA1, B3GNT7, PLEKHA7, NUDCD3, MAP2, ARHGEF28, IFT70A, FHIP1A, PDGFD, ATG16L1, HDDC2, FAN1, SLC18A1, GABRB3, CGB7, CHID1, CARD8, SLC35B3, NPDC1, DNAJB8, IPCEF1, GMPR, RABGAP1L, GAD1, MACF1, CFAP221, POLE2, COL4A2, WDCP, FADS3, AMZ1, SURF2, RASGRP1, SAMHD1, CD101, ANKRD6, SPOCK1, TBC1D9B, ALDH1A2, CASZ1, KYAT1, IL7, OPN3, GPATCH2L, RBMX2, IL2RG, ESR1, UQCR11, DOCK9, TJP2, DYRK2, PER1, GIN1, NPAT, ERCC1, NANS, MINDY4, DDX4, BIRC6, ZNF527, TSG101, RAB3D, RAB3IP, DGAT2, ZNF628, COL10A1, DUSP23, FGF13, ALKAL2, DDX31, UBAP2, SCAP, TP73, PSMC4, PCSK6, PPM1N, PI4KB, FTH1, PIK3R3, DIXDC1, ABCA4, AKAP1, ANO3, TGM5, UBAP2L, MSC, ITK, PTP4A1, TRAFD1, ZMYND12, ZNF528, CCDC85C, BCAR3, ACAD10, TRMU, HLA-DQB1, KCNIP4, DAOA, SLC4A7, NAA40, FCRL3, PPP1R35, ZDHHC6, ICAM3, LCE2C, CADM1, FGD6, ZNF677, MRPL1, CCNG1, FARSA, STK11IP, ABCC12, OGFOD3, NINL, ACTMAP, PTH1R, PHKB, ELN, TMPRSS11D, FAM151B, TNFSF14, NDUFB2, SLC2A11, AVP, EIF4G1, LEPR, CEP85, FRRS1, DMGDH, CYP4F12, SYNE1, IQCJ-SCHIP1, SPAG6, MXRA8, KRTAP4-6, NAV3, SLC39A13, CTC1, CANX, TNKS, TTC14, ABCA8, TSNAXIP1, RIN1, IQSEC3, CNTN4, CDYL2, SYT1, LTBP3, LZTS2, XRCC3, CFL2, TRAP1, TNFSF12-TNFSF13, QTRT1, ARMC6, TK2, ATP1B2, U2SURP, LOXL2, CHST6, GSAP, CHN2, ERVFRD-1, DNMBP, PRXL2C, KDM3B, MATN2, TINF2, EN2, DENND6A, GALK1, DCT, ATP2B2, MRPS5, BTBD10, DMWD, SOX11, SALL4, ESPNL, FAM216A, LACTB2, NRXN2, ATP6V1G1, COLGALT1, SYT14, HNRNPA1, CNTRL, MALT1, ZP1, GNAS, ARHGAP10, BRD10, SEC31B, SP6, MLPH, CBLC, SLC9D1, CCDC92, ITGB1, ARID3A, PTAFR, ARHGEF7, PTCH2, LEMD1, APTX, POLD3, TMEM258, STAP2, RORC, FHAD1, EHMT1, ZEB2, KCNC4, CTNNA2, RNF34, NMS, DOC2B, PPP1R12A, NDUFC1, DHX32, YWHAB, SIPA1L2, ZC3H18, NAV1, AOX1, AUTS2, GOLGA4, ZDHHC16, ST8SIA1, B3GALT1, KCNG2, GCLC, SYCE3, PPP1R12B, C1QTNF6, PHF7, KLHL24, TRH, APOBEC3F, MMEL1, RNF207, NAA15, TSR1, CACNA1C, FNBP4, ASPSCR1, RBM12, ARHGAP4, AK1, HAAO, SORBS2, DCK, WT1, SOBP, RPN1, TTLL5, IPO11, NFE2L3, DNAJC1, AIFM3, POLN, PIP4K2A, FAM111A, NAA10, TYK2, METAP1D, GPC2, ENTPD6, SERPINB4, ZNF730, CCL28, SH3BP5, LBP, NABP1, ARRDC2, SPG7, CCDC86, TAGLN, GPC1, NUBPL, DENND2B, LCE2B, BCL7C, YIPF2, NPHS2, SPTBN1, QSOX2, PLCE1, INO80B, OR51G2, NCOR2, TAGLN3, LRATD1, CTIF, FAM241A, SLC36A1, AVEN, VCL, ST6GALNAC4, RNF24, PIDD1, GTF2H3, CEPT1, TP53BP1, CYFIP1, SMARCAL1, HNRNPM, PRIM2, CCT3, PSME4, TNC, TUBB4B, ZBTB20, HOXD9, ACSS3, PAQR9, APP, TP53I11, H2BC26, TMEM18, ENTPD4, STK36, TAF1L, ST6GALNAC2, TTC6, ZBTB34, TEPSIN, CCND1, NT5DC2, SLC30A3, LCT, RPS16, MAZ, AIFM2, SPATA31A5, ZBTB7C, SH2D4A, SAT1, ABCA1, CRISPLD1, KLC1, KCNAB3, RHOXF2, CNPY4, ZNF384, S100P, SLC26A2, PIGS, NEMP2, PTPRCAP, CHD9, HEATR4, DAB2, LAMA5, EMILIN2, SENP2, CYP46A1, TIE1, PAX1, SND1, GALNTL6, TMEM31, SYNPR, CYP19A1, FBLN7, PAPSS1, PIK3C2B, DHRS11, PHC1, TNIK, CAMSAP1, LIAT1, VXN, C6orf132, BANP, GLCE, REV1, HEATR6, BEND2, ATP5MK, KATNIP, SMAD4, DDX18, HECTD4, GRID2IP, PLEKHG2, PMAIP1, BATF2, ZNF721, DAGLB, NPAS1, KRTAP6-3, CNKSR2, CSMD1, CCDC32, PITPNM1, PRR20A, B3GAT3, ZNF567, TMEM87A, SLC4A5, DMP1, PITX2, SLC25A32, ATP8B4, EIF2S2, PPFIA2, NCOA5, PPP1R3E, PRR5L, ISG20, CLASP2, BRI3, PPCDC, RPS6KA2, RAP1GDS1, PPARG, SLC1A6, MYOM2, PRSS36, GRB14, LRIT3, RALGDS, THOP1, KCTD15, MTCH1, AP2A2, BMP2, UAP1, NUDT6, MPL, GADD45G, ANAPC5, BDP1, LIPH, CYTH4, DDAH1, NOM1, NKX6-1, NEB, PISD, RAPGEF5, FOXO1, SULF1, VWA3B, PIK3CA, WBP2, TULP3, NMBR, SNX11, PKD2L2, PTTG1IP, S1PR2, ACAP3, TNR, C1QTNF9B, NT5E, MID1, SLC25A21, SPHKAP, COG8, DVL3, GFM2, NAV2, SEMA6D, TNFRSF21, KIF1C, SYNGR3, OR11L1, CYP2F1, POLE, NBAS, PPFIA1, COX4I1, PAXBP1, GTSF1, CYP51A1, TRAF3, CPSF3, PSPH, XPO1, LIN7A, R3HDM1, MB21D2, ANKRD65, TRIM22, SF3A2, HDAC2, MOB3B, FOXP3, UNKL, LPCAT2, MAP3K19, KRTAP19-3, AKAP10, NCK2, HIRIP3, TUBE1, NMRAL1, HMX3, VSIG4, TFDP2, LMX1A, SURF1, ABHD17A, SLC8A3, FAM76B, MATN4, VCP, CD302, PRDM10, EVC2, LRMDA, CHLSN, SCUBE2, LRRC23, IDO1, CAPZB, PLPP6, POM121L12, FUBP1, AMPD2, LEPROT, TPRA1, ARHGEF5, ATP6V1E2, SPINK7, HEATR3, POR, TLN2, MYO1A, CDC40, RFTN2, RFFL, SULF2, R3HDM4, HYAL3, RPL7L1, COMMD4, TJP1, FARP2, PPFIA4, NHLRC4, EVL, NUP93, FRYL, MIA2, MLEC, RASAL3, LUZP2, MYZAP, CCDC138, ZYG11A, SYT12, LOXHD1, TNFAIP2, USP44, RNASE7, MYCBP, TENM2, SCFD1, HCLS1, RBX1, RNF32, SLC16A1, RBM45, SCAMP1, TMEM169, TM4SF19, SFRP1, MTA3, SLC25A45, PIGH, CAST, OPRK1, CNTN2, RBFOX1, FGGY, TMEM91, IFT74, UBXN6, UNC13A, SMYD3, SPOCD1, MCUB, ETV1, SAG, SLC19A1, MROH7, STX16, MIPEP, PTK2, SLC25A12, RIN3, TLE4, RDH13, GATM, GATC, STRIP1, OSGEP, NAGK, UROD, SMAP2, BID, EFHD2, PUS10, COL9A1, POM121, ZHX3, MCF2L, HACD1, CLMN, NAGPA, SERPINB8, MYEOV, TTC17, FXR2, IFITM2, OSM, HOOK2, SLC39A1, RNF145, CBLB, LYZL4, ACP6, STIL, TMEM260, IGFBP7, LGALS9, KIFC1, PPIL3, ARFGAP2, RAB31, TMEM234, SUPT16H, CCNY, COL4A6, NEFH, SMC6, MLKL, DET1, KCTD4, PLBD1, MYO1C, EML6, TNPO2, KCNAB2, SLC39A6, SP140L, RBM4, SAMM50, DIP2B, ITGB6, BCAN, WDR70, EPHB4, PDE4C, HSPG2, EXOC6B, RTN4R, CHD2, FNTB, SLC35A1, DYRK4, GLS, FBXW12, ACVRL1, GNA15, NHLRC1, KIF5C, ST7L, C1orf35, RSRP1, PPP6R3, TANK, AP1S1, BLCAP, QPRT, ELF5, PHYH, HSPA2, MYO9B, IL27, TBCC, FDFT1, MADD, PPFIBP1, EVC, CEACAM6, DOCK6, NUP42, TOP6BL, CRB3, ITIH6, ARFRP1, FGFR4, SCLY, CIAO1, BICC1, ZFP36L1, ABCA13, ARHGAP39, DCAF5, RHO, PFKM, COL1A1, ATP13A1, H4C3, CHSY3, FMC1-LUC7L2, DHCR24, TRAPPC11, CNRIP1, RWDD4, HOXB7, CCDC144A, SOCS7, SLC22A3, GLT1D1, FBXO6, HPS1, RHBDD1, GPRIN3, PTP4A3, MAPK1, RPL23A, GNL3, CCT6A, LARP4B, ADGRB1, MYO18A, CHKB, ADGRG1, RASSF8, XPO5, MAP1S, BMERB1, TCF25, BACE1, BCAR1, ACAN, CEACAM8, CUL5, OCRL, GOLGA7B, VPS26C, ALG12, DPH1, SPSB2, ZNF331, SERPINB11, ATG16L2, YARS1, ASCC3, DLGAP1, PDGFRB, CCDC190, ADRA1A, SLC16A2, GRIP2, RHOQ, TTC7B, TREML2, APBA2, NTM, DEPDC5, CCDC90B, PIGQ, RPS7, PDPN, GRIN2A, RHOBTB3, TPBG, RBPMS, WFDC1, MCTP1, AQP7, ELF2, NIP7, ABCC5, ASAH1, SLC15A3, RPS3A, GNL1, OSBPL7, CDK11A, CNGA3, MOK, RTRAF, SNAI1, PTX3, PTPRB, CNOT1, SH3RF2, MPP2, PRCP, RPGR, UQCC5, RHOJ, SRPRB, MDGA2, RMND1, ANGPTL5, TBXAS1, FOXN4, SERPINA1, PI4KA, TMEM95, SLC27A1, STUM, DYRK1B, SDF4, STRADB, PPM1B, CYP3A7, ILF2, DNMT3A, HJV, ANKMY1, EIF3A, TUBGCP5, ADGRB2, SEC31A, MAN2B1, GSX1, REXO4, LTBP4, SORL1, BSG, GATD1, PKD1, ACSL5, NOL8, SETD1A, GNG7, CCAR1, IFRD2, EPG5, HOXA5, CFAP90, ZNF226, TRAPPC9, BCKDHA, GATAD2A, GPM6A, TFAP2A, HMOX2, ALDH4A1, SPTBN4, ARMH1, ZNF800, TARS3, CNTN1, LRRIQ1, SPC25, XKR6, SUCO, DLX6, RGR, MAGI3, CD300LD, KCNMB2, MBOAT2, NSUN3, CARF, GAS6, TSC2, TLK2, ARNT2, CFAP36, ADAMTS13, PSMA2, PEX12, GTPBP2, CTRB1, MGAT5B, LYLDT1, ALX1, ANKRD18B, RBM38, INPP5J, CEACAM20, CHCHD7, PLEKHG4, AQR, RARG, UBR4, TMEM263, MAPT, TAF6, ZNF875, SMTNL1, ENDOU, RAD54B, RIOK1, NPC1, CECR2, CEP57, CIRBP, PIK3R1, KCNAB1, DNPEP, IVNS1ABP, ZNF782, NOL6, DDC, ZNF221, SLC7A3, SULT2B1, PHACTR3, TAS2R7, DCST2, FHOD1, BCR, PIGG, CREB3L4, ARFGEF3, METTL3, C3, UQCRC1, CRACR2A, TTC4, HMG20A, FOCAD, SLC12A9, ICA1L, RRP36, MINAR2, CPSF4, CCS, CFAP70, CPED1, SART3, SLC8A1, ATP13A3, COX16, WDPCP, PLP1, TAF7L, FCHSD2, SPECC1L, PLAT, CYTH2, MIX23, MYO15A, TBCA, ATN1, ZNF415, CSTPP1, PPP1R1B, OSBPL5, C10orf71, DCUN1D4, IPO5, RAB8A, CLC, SFI1, CZIB, PPP4R4, BEAN1, MAN2A2, WIPI2, BLNK, KLF6, COPS7B, RAD23A, RPL36
